Paper: PMC9700615
Gene lists read by software from the paper's tables and supplementary files (Rummagene). Names were converted to human gene symbols, whatever the organism studied; row order is not kept.

Column: 10147_2022_2248_MOESM2_ESM.xlsx-Sheet1-Gene
Caption: Supplementary file 2 Table S1. Gene list of mutations excluding CDK12 for each case (XLSX 13 KB)
Genes (52): AMER1, AR, ARHGEF12, ASXL1, BCL11B, BRAF, BRCA1, BRCA2, BUB1B, CD79A, CNBD1, CSMD3, CUL3, DDB2, EGFR, EPCAM, FANCD2, FAT4, FOXA1, FUBP1, GMPS, GRIN2A, IL6ST, KDM6A, KMT2C, KMT2D, KRAS, MAP3K1, MB21D2, MDM4, MTOR, MUC4, MYO5A, NBEA, NOTCH1, NRG1, NUP98, PAX3, PCM1, PDCD1LG2, PTPRD, PTPRT, RABEP1, SGK1, SPEN, TET2, TMPRSS2, TNFAIP3, TP53, WRN, ZEB1, ZMYM3
